Paper: PMC8777512
Gene lists read by software from the paper's tables and supplementary files (Rummagene). Names were converted to human gene symbols, whatever the organism studied; row order is not kept.

Column: 12672_2021_Article_450.nxml--Substrate
Caption: Next we will summarize the current knowledge how O-GlcNAcylation can regulate epigenetic mechanisms (Table **3**)  O-GlcNAcylation of epigenetic machinery and effectsH2B, H4, H3H2AXH2AH2BUBN1EZH2DOT1LMLL5HCF-1CARM1NLS3Mi2-βMTA1HDAC1HDAC4SIRT1Bmi-1RING1BASXL1Tet1TET3
Genes (15): SIRT1 KMT2E UBN1 RNF2 H2BC21 H2AX HDAC1 DOT1L ASXL1 HDAC4 MTA1 EZH2 TET3 CARM1 HCFC1
